Gene lists read by software from the paper's tables and supplementary files (Rummagene). Names were converted to human gene symbols, whatever the organism studied; row order is not kept.

Genes (2146): PTPRB, NOL6, TRIM13, CAPN9, IL17RE, SIRT6, AKNAD1, TAPT1, DCLRE1B, CSTPP1, UBTF, DCAF6, TMEM150A, CDA, MOK, TAB3, ST3GAL5, FGD5, DMKN, SIN3B, MTF2, MLLT10, RALGAPA2, PRSS27, TZMP1, CSPP1, BEX4, ZNF334, RAD52, ARHGEF40, CD53, GATD1, ATAD1, LARP1B, KAT7, DKKL1, CCM2L, FIG4, GTF2I, CERKL, C19orf12, TM2D3, ZNF519, U2AF1, TARS3, PLSCR4, FBXL13, PRKCE, TBX3, FBXL2, RPL21, GSTT1, TMEM184B, CCAR1, ZNF551, SLC24A1, ITGB1BP1, MYSM1, FMO3, UNC13B, CRCP, DGUOK, CHEK2, LMAN2L, CITED1, ASB3, SPOP, CBLL1, XRN1, RBMS1, N4BP2L2, RGS13, PARD3B, CTBP2, SRPK2, NIN, OLAH, KALRN, ATF7IP2, PHYKPL, ZBTB21, CD46, XPC, ZMYM6, PHACTR3, PMS1, MAP3K7CL, ACSL6, PRRG1, CEP192, RPS6KC1, IFI44, ZHX1, MAP4, GPLD1, UACA, RBCK1, CD47, SH3D19, ANKIB1, TSC2, WDR11, C1orf54, EPG5, YTHDC1, LAYN, PARPBP, METTL4, NDUFS1, GPR155, SAMD4B, ITGAV, STK32C, ANAPC11, SLC22A3, TPRA1, E2F6, CACFD1, NBN, SLC25A45, ALKBH8, RASAL2, ACAA1, LAMTOR3, WSB1, CHD6, IFNLR1, SH3KBP1, FIP1L1, MACROH2A1, ACSL4, FRMD1, ADSL, TLR8, NEIL2, IP6K1, JMJD7-PLA2G4B, ADAM15, CSF1, FAIM, KITLG, HNRNPA2B1, INIP, ZNF845, PI4KB, KCNT2, ZNF76, ZNF3, SP100, MYO9A, SMPD4, KPNA1, KIFC3, RAB23, ENPP2, AKAP10, SFI1, MYOF, COQ2, TM6SF1, YAF2, ST8SIA1, SFXN5, ARHGEF9, POLB, IRF1, C20orf96, PVR, FASTK, ETFA, CASP1, PRR16, AMACR, PITPNB, CD38, RAP2C, EIF4H, EGF, COL25A1, TANC1, CEP162, AVL9, ATG9A, POGK, DAB2, RGL1, DTNA, MFF, GRIK2, PEF1, MLX, ELP2, UBE4B, CASP7, COBL, NAP1L1, IFT80, PPP2R3C, SUZ12, XPNPEP3, IFI44L, SLC12A6, NCF1, COBLL1, DIS3L2, SLC35D2, AMPD3, TUT4, SLC39A14, CCDC85A, PABIR3, NSMF, GLYR1, ACYP1, CCDC148, CEP112, DMD, MTIF2, PTPRG, SKP2, RCSD1, ADCYAP1R1, CRAT, DAGLB, ZNF18, TRMT6, VPS52, RSAD1, SMARCD1, LNPK, HK1, GOLGA4, ARHGAP25, PDHX, ZC3H7A, MEOX1, BDH1, CCR6, DNM1L, GPR137, IFTAP, POGZ, BCL2L12, ZNF337, INTS14, RALGPS1, GPATCH11, CASP8, ZMYND8, PRPF40A, NAALADL1, KIAA1191, TNNT3, CCDC77, MKRN2, MYO15A, RIMS2, PITRM1, GIN1, ZNF419, SPP1, SHISAL2A, ALMS1, CAPZB, GHR, CCNT1, SLC25A32, HRAS, KIF3A, CCNG1, TFCP2, ARAP3, SCFD2, SHH, ADAM33, APOBEC3F, RBFOX1, PDPR, PXMP2, SIRPB1, ST3GAL3, DECR2, SPAG16, WDR45, BBOF1, CLK2, ZNF544, SULT1C4, PLEKHA4, THNSL2, PDE2A, RSKR, HEG1, PABPC1L, KAT5, MYCBPAP, RPP38, DMAC2L, CCDC66, EI24, CCNJL, PKP2, TRNAU1AP, PLSCR3, TREM2, SNRK, SEC23IP, DPH3, PAPOLG, DENND2B, SLC25A23, RAB28, DPH5, MAZ, RAD17, FIGNL1, TBCE, USP48, ZNF335, TASP1, CERS4, POMT1, RPS6KB1, SMIM7, NGLY1, INTS13, XRRA1, RMND1, PMM2, EML6, EXOSC3, MDM4, POFUT1, FAAP20, AMHR2, ZBTB44, FOLH1, BAX, TRPM3, MTDH, YY1AP1, RAB29, TMEM68, PHF14, MED31, DGKZ, GPX8, TDG, TCTN1, DTYMK, ADHFE1, LTB, ATM, CDHR5, PPP6R3, ELAC2, PRKAR2A, AP1G1, PALLD, DGKH, SMARCC2, METTL26, KANSL2, ZNF23, ERBIN, MUTYH, CYBC1, RBAK, MCCC1, KLRK1, SH3BP1, NBPF12, RAB11FIP2, NDUFV3, PRMT2, CARS1, MTHFR, TNFSF12, ERMP1, MYO19, TSTD1, SUPT5H, TGS1, HFE, YPEL5, KDM5A, CSAD, MPP4, MINPP1, MIER1, POLL, SRSF10, PYCARD, SPART, MAP7D1, FAM120AOS, PDE4DIP, ARFIP1, RHOC, ANKDD1A, SNX14, RRBP1, SLC35A1, PRMT7, ORAI2, RPAP3, NQO2, CADM3, CLEC7A, PIP5K1B, LRRC23, ZNF215, WASF1, ARFRP1, GPR107, BNIP1, CLXN, INPP4A, PLCB2, SIGLEC8, OSBPL9, FMO5, GPR18, MIPOL1, ERLEC1, ODF2L, PIP5K1A, NFU1, GGT5, FAM47E, CRYZ, CEP70, PTPN5, MS4A7, PTAR1, HACL1, HDAC8, CHURC1-FNTB, ANKHD1, METTL16, MED12L, NAB1, SLC35A3, CDC42BPA, KTN1, KRIT1, FGF1, OCRL, OSBPL2, COL12A1, FBXO25, PRRT4, CNOT9, BCL2L13, ZNF148, AACS, RWDD3, IAH1, FYN, SPATA6L, MMS19, NMNAT3, GPBP1, SLC22A17, IRAG2, GGA3, AP1B1, FSD1L, LTO1, CD300LG, STRBP, VARS2, EIF2AK4, CAPRIN2, RAPGEF6, VCL, SCMH1, AKAP17A, FXYD3, EPB41L3, CXorf38, RIC8B, BRF1, SPECC1L, WIPI1, TTN, MTMR12, RYR2, CIMAP3, VDR, CCDC25, LILRA2, NBPF20, OSR2, SACM1L, CDH1, ROGDI, VPS26A, FAM13A, GNE, POT1, CCSER2, ABHD11, PNPO, CFAP20DC, PDHA1, MEAF6, ILF3, FER, TASOR2, NASP, NOD1, USP53, DZIP1L, SETD4, TNK2, CAPN3, DENND10, DENND2C, KDM3B, LRRC28, PIK3C2A, LILRA6, PTER, MED20, ABHD10, MAST4, ELMOD3, C6orf52, TEX264, OGG1, KIAA0319, ARAP1, SPRING1, IDS, NBPF1, EPC1, GSTM1, GCOM1, FYRD1, TOM1L2, NFIC, TPK1, PPP2R1B, CASP8AP2, LRRFIP2, LYRM1, SULT4A1, CFAP300, GATAD2A, TMCO4, MTX2, ENTPD1, TNIK, RAPGEF3, PCDH11X, MYO6, SSBP2, WBP2NL, FAM124A, MYD88, NEBL, PHC3, WDSUB1, CC2D1A, GBP3, KHK, POM121, DGLUCY, HSD11B1L, PRKAA1, SLC30A5, CENATAC, ZFP69B, VAPB, QTRT2, CTNND1, EMID1, CPNE1, BBS4, ZNF789, ODF2, ZNF322, PHACTR1, RAD51C, FBXO22, TBCK, ZNF346, PCM1, SUMF2, MVK, MPST, ALKBH2, SUPV3L1, AFTPH, PAPLN, KMT5B, TPTE2, SEPTIN9, ZNF484, INTS11, UBE2D1, UBQLN1, CAMLG, ADORA2A, WASHC2C, ZNF620, LMBR1, HYI, BABAM2, PTPRA, CPPED1, EPB41L2, MAGOH, TAS2R14, PHF19, TECPR2, XYLB, MYLIP, DLG5, SLC38A7, PARL, RUBCNL, AMPD2, DMTN, ACADM, ZDHHC13, PHF3, ZBTB35, ATG5, IFT43, RCHY1, MAGI1, TP53BP2, NAIP, SLC1A7, FBXW11, ESR1, SMYD2, SGSM3, RBSN, DAAM1, KMT2C, PRPF38B, PIGX, PPOX, RTN4, CELF4, LETMD1, IL17RC, ZNF711, ZNF426, ABLIM3, UBXN11, SOX6, NAAA, ZNF613, ZFAND6, GRIP1, EED, DNASE1L3, MAP3K7, GEMIN6, FBH1, NDRG3, PRUNE1, MAPK10, NAE1, POC1B, CLTCL1, ANKRD36, TMC6, GFPT1, CHRNA1, NME1-NME2, SLAMF1, TBC1D4, TRPT1, PBRM1, THADA, CHRM3, ZFYVE9, HFM1, GGT7, DLEC1, MEF2C, IFFO1, CIZ1, PLEKHA5, AASDHPPT, PLEKHG3, BLOC1S5, CNKSR2, NSD3, AHRR, DNAAF9, GCC2, HEPH, TBC1D5, STX3, ZNF320, ZNF525, MXRA7, MTR, NEK6, PALM2AKAP2, LRRC20, RNF146, BCAS3, TRAPPC6A, PPM1M, HDX, TSLIG1, ACSF3, KDM2B, CMTM7, MBIP, TMEM234, METTL13, SLMAP, RANBP3, NAXD, CHID1, C5orf22, DLG2, SARM1, GLMP, NCOR1, OBSCN, VSIG4, FBXL20, ZNF502, PPIL3, DNAJC19, RAD51AP1, FRMD4B, TMEM8B, ABHD2, IL32, DCUN1D2, PRG4, MARK2, PATJ, SLC38A1, ACAD8, ART3, RAPGEF1, TSPAN2, ZCCHC17, MBD1, ANKRD36B, DNAJA3, IQCH, EMC8, RHOT1, PDIA5, AZIN1, CELF2, NID1, IKBKG, IL7R, THYN1, SHF, USP4, PTPRK, OARD1, RAN, SCFD1, CPLANE1, PEX5L, ACP1, METTL6, SNRNP70, CD300LF, SMARCA4, CEP250, SEC61A2, KLHL2, IKBIP, SEMA4D, SIGLEC6, ARHGAP4, CADM1, TBC1D14, ABI1, PNPLA8, ADORA1, BOD1L1, ANXA7, ZNF415, PEX14, SLC4A7, RELB, RPP40, PHTF2, TMEM185A, PTPRD, CCDC30, ZNF641, UGGT2, CCNL1, SCN5A, GEMIN2, INTS6, KANK1, PDIA6, PARP12, ZNF410, NREP, ACSS2, TYSND1, PIGP, SH2D3A, PCSK5, CCDC39, CACNA1A, CLIP2, S100A13, RBIS, ZDHHC3, TEK, PSMG4, PTBP1, CDCA7, DMRT2, LPAR1, CASP9, TFEB, MEF2A, GCH1, DIABLO, HAUS7, SP110, TCEAL9, IL6ST, PRRC2C, SZRD1, AMBRA1, CEBPZOS, HTRA2, CTNS, RIMS1, TRAPPC6B, BCAT2, CAMK2G, POLDIP3, MKNK1, SGIP1, ENO4, PPA2, TNC, LRRFIP1, ESYT2, BCS1L, PRR5, NEMF, C10orf90, UBXN2A, WAC, TUG1, CCDC43, SMG7, ING4, RFXANK, ZC3H14, STX16, NPAS2, NOTCH3, KIN, DNMT3B, CNNM3, SOS1, ZNF528, RPE, ZNF655, TRMT2B, SLC25A17, NCALD, DHX58, IP6K2, TOR1AIP2, HIF1A, PAM, SANBR, ORC4, MCMDC2, GSG1L, LRRCC1, SELP, MRRF, OMA1, SLC7A6, SLC4A5, EPSTI1, NOS1, STEAP2, TPM1, ACO1, PRDM15, ETV1, ZFP62, NFIB, TESC, MLXIPL, CEP41, MEI1, COQ8A, HPCAL1, AGPAT5, AGPAT3, DYNC1I2, VIT, C9orf85, SMAD1, EZH2, CD200, ARFGAP2, SACS, DMTF1, UBE3A, CATSPERB, SGCA, ALG8, ATP5F1C, UBE2I, GLI1, LAT2, ACSS1, TBCEL, LRRC37A, ZNF644, NUP85, SPRYD7, CD151, ZNF506, NCK2, PROCA1, RAB3IP, GDA, RFX3, ALG2, FOXRED1, CCDC17, KRR1, KIF16B, AMT, EHMT1, CHST8, NUP54, CEP63, RBM47, RNF14, EFL1, ZNF589, NMRK1, FBXO24, SEC14L2, ZNF799, SLA, METTL1, HERC4, QTMAN, ALOX5, YAP1, WNK3, ENTPD6, RSRC2, UPK3A, GIGYF2, GALNT11, SDR39U1, DDB2, ZNF43, HBP1, TRIM68, ZNF397, RALGAPB, NCOR2, ROBO3, HEATR5B, MRI1, PCBP4, ORC3, FMR1, BPNT1, EAF1, VRK2, PABPC4, ZNF207, NBPF10, ZKSCAN7, SEPTIN10, TRIP6, RTN3, TSPOAP1, AQP7, USP33, ZNF568, POLN, LOXHD1, ABITRAM, SLC25A30, ABCA5, TCF3, FOXM1, TMEM254, CCND3, GFM2, NRXN3, CREM, SLC38A12, ZNF385B, TUT7, BTRC, CEP104, ZNF438, DHDDS, SLC12A2, CD59, MGME1, SCLY, D2HGDH, GUCY1B1, EPCIP, NRG3, ADGRE5, CENPS, IKZF4, TMEM182, AP4E1, CD4, BTF3L4, IL20RB, HIVEP1, ZSCAN20, KIZ, AP1S2, RCC1, TCEAL8, BCAS4, TNFSF13, SIKE1, LEMD1, RHBG, TCOF1, SNED1, PATL1, ITPRID2, MEMO1, NIBAN3, ERBB3, ANK1, KIF13B, COQ6, TMEM169, CEP44, PCBP2, SLC35B2, ZNF227, ARB2A, TMC1, SETD2, NELL1, TAF1B, ANAPC4, LIAS, GLB1L3, RAB6A, MRTFA, CDHR3, SLC2A8, NT5C2, ATP13A2, ABLIM1, SLC6A9, SRSF7, GSTO2, NUMB, ASL, KLC4, NID2, MPG, IFT46, TEX14, MTG2, SLC3A2, IFI27, PDSS2, AMN1, BCL6, USP28, INPP5K, ACAD10, MRPL55, DOCK5, NPRL3, ANK3, FZD3, REXO2, ATP5ME, DRC1, ZDHHC20, SHOX2, TLCD3A, MTMR2, NFATC1, MEIS2, MPPE1, RBM11, SNAP47, TMEM87B, SP140, TLE4, ARHGEF1, DDX52, KCNIP4, VPS4B, ABRAXAS1, LHPP, ZNF317, CATSPERE, MTSS1, SLC38A9, SNU13, RANGRF, RBFA, CYREN, PTPRS, PPARA, WDR49, ADAM22, NOL8, USP3, EXOSC1, CLASP1, SLC30A6, HIBCH, METTL8, CNTN4, PDZD7, ATP9B, HNRNPUL1, PIBF1, NUP50, ADAMTS13, TCF4, DLG1, SEC24C, CHCHD7, PHKA2, CNEP1R1, KCNMA1, GTPBP8, PGS1, LYST, CDKAL1, TRMU, GABPB2, PKM, PIEZO1, TENM1, NFE2L1, LIMCH1, PRUNE2, KIF21A, POLM, PLEKHA8, CAMKK1, LIN54, INSIG1, SEMA6D, PRPF18, MOV10, ASNS, ZNF573, CRYZL1, P4HA1, ENAH, ARMC10, SOCS4, DAPK1, CKLF, SNX16, KRAS, NSFL1C, BID, PPP1R12B, MOGS, XPR1, ZNF385A, CLHC1, MTRES1, ITPR1, RAB9A, KIF13A, NPNT, CRELD2, ATG13, PRRC2B, CNOT10, ATXN2, TSPAN17, PXK, NDRG2, AASDH, NUCB2, STAG3, IRF7, THAP1, STPG1, BCLAF3, BAALC, GPN1, B3GALNT1, PRIMA1, VMP1, CLK1, ANKS3, RPAIN, UPF3B, PPP5C, EPHA10, CAPN10, OSBP2, ARSA, PXN, TTLL1, LST1, LY75, TRIT1, RAB1A, ZNF707, PLD3, SLC39A9, MPP1, SIPA1L2, RAB34, RNASE4, ZNF239, CHD2, KCTD20, MLH1, SRSF3, VPS39, DLG3, TEAD4, CARD16, HCFC1R1, CFAP410, AASS, NSRP1, GPRASP2, PRORP, SHMT1, TLE2, JPH4, TOP3A, GABRE, ZNF449, PRPSAP2, MARCHF7, USP25, LENG8, PTGES, MBNL2, PDE1C, NUBP1, MBOAT2, CALU, HLA-DMB, NDRG4, CACNB1, INTS9, CROCC, BHMT2, PEG3, TDRD7, DENND3, NBPF9, CYBB, C2, SPEG, GOLGA5, GAS2L1, MADD, ABI3BP, SLC25A3, PPP3CC, CCDC174, ACOT9, PRKDC, NOP14, FANCL, COL13A1, VPS13A, TIMM17B, ZNF34, TREML1, PODXL, IGSF3, NAALAD2, GPRASP1, ANGEL2, ZMYM4, SCAMP3, PYCR1, OGT, FLNB, PIGG, SPATA20, ZNF772, VPS54, ITGA7, LUC7L2, TRRAP, COL8A1, WDFY2, TBXAS1, PLEKHA6, SNTG2, NSL1, ANAPC16, FLNA, FAM234A, GIT2, MROH8, OFD1, KANSL1, MYH11, NMT2, NOSTRIN, WIPI2, GALNS, NBEAL2, STAU1, GSN, WDR90, KLHL12, FYB2, STK11IP, ATG16L1, CREBBP, MIF4GD, C11orf65, HMGCR, AKR1E2, CCDC191, MAN2C1, ERMARD, S100PBP, DMAC2, NBPF11, ZC3H11A, APH1B, UBR2, TTLL13, MBNL1, C3orf18, SAP30BP, ABCC9, DCAF8, ABCC5, MLF1, ZNF586, LRRC27, SCML2, GOLT1B, TBL1XR1, TMEM25, ATP6V1H, NPR2, ANKRD28, ZBP1, VPS29, PDK1, FUZ, CHL1, HDAC11, OPA1, AFF1, DEPDC4, ZSCAN23, WDR44, ILK, IDE, C21orf91, ANO10, UQCC1, GRB10, DNAH12, RFC5, SMTN, TMEM126B, DDX19B, DENND1A, GAPVD1, MICAL1, HIRIP3, SLC8B1, KMT2E, FBXL4, VIPAS39, MAP7D2, MICAL3, STAG2, ZFYVE27, SPECC1, MYO1B, TAMM41, NIPA2, ALDH8A1, CAPS2, INSC, PPP2R5E, MSMO1, NPL, RPH3AL, ANAPC10, SETD5, CDH26, KANSL3, STAG1, ABLIM2, TACC1, TJAP1, RMC1, SLC37A3, RGS12, FAM3B, ECT2, CASP12, ZNF140, RNF135, TDRD1, PDE8A, LMO3, TIMM9, RMDN1, DEDD2, COX20, ARK2N, CDC27, MTG1, CERS6, ZNF681, SLC8A1, SNX25, ANK2, ZNF384, TRIM9, IKBKB, DNAI4, FGFR2, CAV2, ACTMAP, CHMP7, NAV3, ZNF442, ADCY6, PROM1, DRAM1, ZNF875, SH3YL1, SLC23A3, ERCC8, CD44, SLC50A1, DCLRE1C, SLC25A14, PIEZO2, SAP130, PDLIM7, YBX3, CYB5R5, CAMSAP1, TMEM126A, S100A4, CDC25A, SEMA6C, FLOT1, CEACAM1, CPNE2, CSDE1, MIMS1, CHD9, BNC2, SLTM, EIF4G2, MACF1, CWF19L1, WFDC3, CAMK2B, LMBR1L, CHD1L, CLIP1, TNRC6A, MOSPD1, CCNP, EDEM2, TATDN1, FKTN, CCDC50, SMCHD1, TMEM131L, RPL15, FGFR3, TTC3, CECR2, NONO, MT1A, MAD1L1, DENND1B, ZNF816, MYO3A, EXTL2, ABI2, DLGAP5, BCAS1, ELP3, TRPC1, MIER3, ITPRIPL1, OS9, SPHK2, GIPC1, MOCS1, BCL2L11, PTPRF, HMGA1, DSTYK, SRSF4, CRTC1, FAM53A, PLEKHN1, P4HA2, MIB2, SULT1A1, SMARCA2, PAOX, CD74, PCSK7, CDKL2, PPFIA2, PRR29, GCFC2, AKAP7, TMEM222, AMPH, RABGEF1, CALCA, SLC16A4, IL31RA, ZNF584, GANAB, RLIM, ACE, RRAGB, IL4I1, ALAS1, MYO3B, MTCL1, PDCD10, PPIP5K2, ICA1L, ABHD14B, RIPOR1, UEVLD, SEMA4F, ADARB1, CPT1B, FES, DRC4, CFAP43, UBAP2L, ATXN3, ATG10, PRELID3B, MBD4, VAV3, CHKB, USF2, SLC9A8, SUGT1, PLPP1, ARHGEF7, DPP8, UPF3A, ZNF451, F3, SFXN4, PDGFA, PHKB, FBXO44, ISOC2, RRN3, KIF19, BEST1, FAM53C, DTNBP1, SMC6, STIM2, CD40, CHD3, CMTM1, RGL2, TMEM107, DESI2, PCGF6, TCERG1, HSD3B7, SHOC2, GLS2, TIAL1, MS4A4E, ABCC4, AGFG1, ABCA8, KDM1B, GSTA4, TCERG1L, FAAH, NEDD9, KCNIP2, CC2D2B, SEC16B, SCUBE2, HERC1, ARNT, USP47, TRIM37, FOXP2, ABHD14A-ACY1, PAK4, AGPAT4, GRAMD1C, IMPA1, EZH1, MEIS1, NCOA6, ZNF562, MTA1, NRL, KIDINS220, ANGPT2, RAF1, TOMM40L, AZIN2, SPIDR, DMXL2, MTO1, TSN, CDK2, LGMN, TACC2, BRPF3, SPG11, ATF2, ABCB6, CASK, MRPL22, LRTOMT, POLK, TAF1C, RBM10, MTRF1L, SMG1, TTC7A, NAV2, VPS26C, TPD52L1, ACCS, CASP5, CCDC88A, PELO, PIK3CB, CREB3L4, SCYL3, TNNT2, CHM, IKZF5, GPR63, MTSS2, VPS16, DNAJC6, NVL, EPHB2, ARL13B, FCSK, UBE2J2, PRR14L, CASP6, GLB1L, PLCD4, TBC1D10A, ZNF326, TGIF1, RFFL, DMXL1, USP34, TARS2, ZNF222, SLC5A10, GSE1, DPAGT1, THAP6, SPIN1, ADD1, MAPK14, FAM228B, CSNK1A1, ASPH, G2E3, DUSP6, DAG1, GON4L, RWDD1, PXYLP1, SLC25A13, MELK, PML, CHTOP, CDC42SE2, CHN2, FAM13C, FAM168A, DNAJC27, PSORS1C1, SLC9B1, WNK1, MYO5C, EIF4G1, TNFSF10, IQSEC1, RARG, SYNE1, FAM135A, RTF2, PTCD3, SYTL2, MX1, SELENON, LRCH4, EIF4G3, ATPSCKMT, SORCS1, TTLL3, GRIPAP1, GULP1, CSNK1D, BARD1, IL12RB2, MAX, DUS2, FKBP15, MED15, MORF4L2, ADAM10, MRNIP, NBPF15, CARD8, SLC38A11, NIF3L1, NOL10, AREL1, EFS, ELN, CIBAR1, OGDH, APOL1, SSBP3, HELB, TPD52L2, ITGB1, MRPS2, NR3C2, TTYH1, ZNF618, OSBPL8, OASL, EPHB6, GUSB, EPM2A, TNRC6C, SERPINA1, BBS1, GNPDA2, USP14, FHL2, SEC16A, IGF1, TTF1, SLC66A3, TRAF3IP2, CARF, FAM221A, TBCD, DCTN1, HSDL2, CCNDBP1, PICALM, C1orf159, KLC1, SAMD4A, IQCK, P2RX4, ALOX15B, PPFIBP1, RASGEF1B, TTC33, SDCCAG8, RMP64, TAF1, TRA2A, BIRC5, HNRNPM, ZNF135, CARD14, KDM4C, RBBP6, TRIOBP, ZKSCAN5, CLCC1, TLK1, ENOSF1, LDAH, LTBP4, CALD1, ZEB2, MARF1, SLAMF7, ZFX, NUP98, G3BP2, ADGRF5, TMUB2, SLC5A2, TOR3A, DGCR6L, SLC35D4, DLST, LMO7, COMMD4, AKR1C1, ZMIZ1, MON1B, NFASC, MTMR10, RNF170, BRPF1, PCSK6, GALNT7, TESMIN, RASA4B, POGLUT1, IDI1, NETO2, RBM23, IFT122, PHF20L1, TTYH3, MAPK12, FUS, PARD3, CLDN12, EMSY, ALAS2, RNF217, HAUS4, WDR86, SNAP91, ENTREP3, PGAP3, CD99L2, NFYC, PFDN5, AFMID, NLRP11, SCAP, PXMP4, CDK5RAP2, ZNF480, VWF, FCN3, PACSIN2, GPR180, ZNF692, DOCK10, CDK11A, APLP2, PPHLN1, LTBP3, IGF2, ENGASE, LSR, INTS4, VPS8, TATDN2, UBR4, RBM15, SUN1, VPS35L, LY96, GOLGB1, TMEM218, VEGFA, VRK3, KLHDC4, ANKRD13D, CCT3, DDR2, VPS33B, SAR1B, SGCB, PRIMPOL, TBC1D25, CUX1, PEX26, ANTKMT, GPR132, GSTZ1, HS6ST2, PRDM2, SPATS2L, IGFLR1, AOAH, WDR20, CAST, ASCC2, TMX3, C12orf75, MEGF6, CGGBP1, INSIG2, ZNF112, SNX21, IL36R, ABCB4, TMEM116, GLT1D1, DGKA, RNF138, TFR2, SIRT5, RECK, SUCO, MIA2, FKBP7, UBAP2, CDIP1, NEDD4, EMC10, MAPK7, BTN3A2, EPB41, RIC3, ABCA9, RCBTB2, MLPH, ZNF638, NINL, MARK4, IMPDH1, EFNA1, ADGRB2, MLIP, CATSPERG, SLC46A1, SYTL3, DNMT1, MAPK4, SRCAP, MICAL2, CETP, SLC9B2, PHYHIP, CP, FN1, SHARPIN, HNRNPH1, DYNC2I1, IQCB1, TSPAN9, ATP2B1, TMEM129, TUBD1, RBM39, SF1, CUL9, NRM, KLF6, ZNF639, KATNA1, SLFN11, RALY, POP5, BTN3A3, RETSAT, RHBDL3, CADPS, COG4, CAMK2D, GALT, SYNE2, TTC38, ADGRL2, POSTN, TPM3, FGFR1, AAMDC, ARHGAP22, DEF8, COL4A4, TGFBR2, C11orf21, LSM14A, ALDH16A1, EFNA4, SORBS1, SNX11, PKP4, ANXA11, NR2C1, HDDC2, NUP42, ZNF619, VPS53, NUP35, EPN1, PEX1, KCTD17, TPO, DAB1, PPP6R2, RABGGTB, MAPK8, ISYNA1, CNTNAP3, RAB4A, TRIQK, LRRN3, R3HDM2, TNFRSF25, CDKL3, RBM27, MTRR, LRRC69, NFATC2IP, STK4, NUDT22, PKD2, TMEM134, FLAD1, CHERP, KRABD5, TRIP10, TIMCC, ZMAT1, DGCR8, NSD2, CFAP70, KIAA0232, KIF1B, CDH24, SLC6A6, TFDP2, CSGALNACT1, FCMR, INPP5B, SUV39H2, PDLIM5, SENP7, TJP2, MAPKAP1, MPI, SRGAP1, ST7L, BOLA3, PISD, MPZL1, JAK3, ABHD18, SYNRG, CCDC91, CLDND1, RPGRIP1L, ZNF507, FUBP1, ACACA, ANO6, KARS1, PLSCR1, CLEC16A, TANGO2, PTPRC, BKGD, MSTO1, TBC1D15, SLC12A9, MCTP2, POLR2J2, ABCB8, UBE2D4, MGRN1, AKR1C2, EIF4A2, CCDC180, MAP4K4, PTK2, PRR5L, PLEKHB2, STOML1, SEPHS1, ZRANB3, HDAC10, TFIP11, BZW2, CCNYL1, PTPN12, TRAF3, TBC1D31, MED16, MIEF1, NR4A2, DENND4C, NEB, BPHL, RBMS2, MPDZ, ELMO2, SLC29A1, GYS1, ACIN1, PTPN18, HNRNPAB, DROSHA, LYPLAL1, SPRED2, MYBPC1, APTX, RIN3, ANKRD9, THBS3, MTMR14, ABCD4, STYXL1, RWDD4
Column: pone.0178320.s001.xls-HBM_switch-like_exon-Unnamed_5

Paper: PMC5444801 (part 2 of 2)
